Paper: PMC13558818
Gene lists read by software from the paper's tables and supplementary files (Rummagene). Names were converted to human gene symbols, whatever the organism studied; row order is not kept.

Column: csbj.0179.f1.pdf-2-Unnamed_0
Genes (14): ACKR3 BRD2 CCR3 EDNRA GPR119 GPR17 GPR20 GPR21 GPR35 MC5R MRGPRX1 RXFP1 RXFP4 SSTR4

Column: csbj.0179.f1.pdf-3-GPCR
Genes (5): GPR119 GPR35 MRGPRX1 RXFP4 SSTR4
